Gene lists read by software from the paper's tables and supplementary files (Rummagene). Names were converted to human gene symbols, whatever the organism studied; row order is not kept.

Genes (25): DDHD2, DYNC1I2, EIF2AK4, ELMOD1, EPM2A, EWSR1, FLT3, JAKMIP3, JARID2, LRP8, NDST3, NEXN, NIN, PLEKHA5, PLEKHA7, PPP4R4, PRKAB2, PXK, RC3H1, TADA2A, TAOK1, TFRC, TRPM7, TTI2, VPS51
Column: JNC-169-0-s003.xlsx-S10-Acute_UP_Chronic_UP_GeneSet

Genes (20): ABHD2, BCAS3, CCDC149, CSPG4, CYP2U1, EPHB1, ETV6, GEMIN5, GPC4, IGSF3, MYO1D, NHLRC1, NIBAN1, NPC1, PLXND1, RNF43, SLC35C1, STAB1, TGFA, WNT4
Column: JNC-169-0-s003.xlsx-S10-Acute_DN_Chronic_UP_GeneSet

Paper: PMC11741514
